Paper: PMC13785438 (part 1 of 2)
Source: Rummagene, which extracts columns of genes from supplementary tables. Genes are given as human symbols even where the study used another organism, and not in the table's order.

Column: 18_2026_6408_MOESM1_ESM.xlsx-DEGS_PROLIFERATIVE-NATIVE-UPREGULATED_IN_PROLIFERATIVE
Genes (1552): AARS1 ABCA12 ABCC1 ABCG2 ABHD17C ABLIM3 ABRACL ABT1 ABTB3 ACAT2 ACLY ACOT7 ACTA2 ACTB ACTG1 ACTN1 ACTR3 ACY1 ADA ADAM15 ADAM8 ADAMTS1 ADAMTSL4 ADAMTSL5 ADARB1 ADCY7 ADGRF4 ADGRG6 ADH5 ADIRF ADISSP ADK ADM ADM2 ADRB2 ADSL AEN AGAP3 AGPAT1 AHCY AIDA AIFM1 AJUBA AK2 AK4 AK6 AKAP12 AKR1B1 AKR1B10 AKT2 ALDH1A3 ALDH1B1 ALDH1L2 ALDH4A1 ALDH7A1 ALDOA ALDOC ALOX15B ALOXE3 AMIGO2 AMOTL1 AMZ2 ANAPC11 ANGPTL4 ANKRD1 ANKRD13B ANKRD29 ANKRD33B ANO1 ANP32B ANTXR2 ANXA10 ANXA2 ANXA3 ANXA5 ANXA8 AOX1 AP1B1 AP1S1 AP1S3 AP2B1 AP2S1 AP3S1 APBB2 APCDD1L AREG ARF4 ARG2 ARHGAP22 ARHGAP23 ARHGAP40 ARID3B ARL4C ARL4D ARL8A ARNT2 ARPC1A ARPC1B ARPC3 ARPC5L ARSI ARSJ ARTN ARVCF ASB2 ASNS ATF4 ATP5F1B ATP5F1C ATP5F1E ATP5MC1 ATP5MC2 ATP5MC3 ATP5MG ATP5MJ ATP5MK ATP5PB ATP5PF ATP5PO ATP6V1B2 ATP8B3 ATXN10 AURKA AURKB AVEN AXL B3GNT6 B4GALNT4 BARX2 BCAR1 BCAR3 BCAT1 BCKDK BCL2L1 BCL2L10 BCL2L12 BEX3 BICD2 BID BIRC5 BLOC1S2 BLVRB BMP1 BMP2 BMP7 BNC1 BNIP2 BNIP3 BOLA3 BOP1 BRI3 BTF3 BYSL C11orf96 C15orf61 C1QBP C1QTNF1 C1orf122 C1orf50 C1orf74 C6orf120 CA10 CA2 CALB2 CALD1 CALM3 CALR CAMK2N1 CANT1 CAP1 CAPN14 CAPNS2 CARD10 CAV1 CAV2 CAVIN1 CAVIN3 CBARP CBLC CBX1 CCDC3 CCDC51 CCL20 CCM2 CCN1 CCNA1 CCNA2 CCNB1 CCNB2 CCND1 CCND2 CCNF CCNG1 CCNG2 CCT3 CCT4 CCT5 CCT6A CCT7 CCT8 CD109 CDA CDC123 CDC20 CDC25A CDC25B CDC25C CDC37 CDC42EP1 CDC45 CDC6 CDCA3 CDCA4 CDCP1 CDH2 CDH24 CDH3 CDIP1 CDK2AP2 CDK4 CDKN1A CDKN2A CDKN3 CDR2L CEBPG CEL CEMIP CENPA CENPH CENPM CENPV CENPW CEP20 CEP55 CERCAM CFL1 CHAC1 CHAC2 CHCHD1 CHCHD2 CHCHD3 CHCHD4 CHEK2 CHMP5 CHST11 CIAO2B CILP2 CITED4 CKAP2L CKS1B CKS2 CLCA2 CLDN11 CLDND1 CLIC3 CLIC4 CLMB CLMP CLPB CLPP CLTB CMSS1 CMTM3 CMTM7 CNIH1 CNIH4 CNN2 CNTN1 COA7 COL17A1 COL18A1 COL4A6 COL8A1 COLGALT1 COMMD6 COMT COPS3 COPS7B COPS9 COPZ1 CORO1C COTL1 COX17 COX7A2L COX7B COX7C COXFA4L2 CPA4 CPOX CPSF4 CRABP2 CRCT1 CREG2 CRELD1 CRELD2 CRKL CRTAP CRYBG2 CSE1L CST6 CSTA CSTB CTH CTNNAL1 CTNNBIP1 CTPS1 CTSV CXCL2 CXCL5 CXCL8 CYB5R2 CYC1 CYCS CYGB CYP26B1 CYP27B1 CYP51A1 CYRIB CYSRT1 CYTH3 DBN1 DCBLD2 DCTD DCUN1D5 DDA1 DDIT4 DDT DDX21 DEFB1 DEPDC1 DEPDC1B DESI1 DHCR24 DHCR7 DHRS9 DKK1 DKK3 DLGAP5 DLK2 DLL1 DNAJB1 DNAJB11 DNAJB9 DNAJC6 DNAL4 DOK7 DPH5 DRAP1 DSC2 DSC3 DSCC1 DSG3 DST DTD1 DTYMK DUSP5 DUSP6 DUSP7 DUSP9 DVL1 DYRK3 DYSF E2F3 E2F4 EBP ECI1 ECI2 ECM1 EDA2R EDEM1 EDN1 EEF1A1 EEF1AKMT1 EEF1B2 EEF1E1 EEF2 EFEMP1 EFNB1 EGFL7 EGR1 EHD1 EHD2 EI24 EIF1 EIF2B2 EIF2S2 EIF2S3 EIF3D EIF3E EIF3H EIF3I EIF3L EIF4A1 EIF4EBP1 EIF4G2 EIF5A ELAVL2 ELFN2 ELOC ELOVL6 EMC6 EMG1 EML2 EMP1 ENO1 ENOPH1 ENTREP3 EPHA1 EPHA2 EPHB4 EPOP EPPK1 ERCC1 EREG ERI1 ERO1A ERRFI1 ERVMER34-1 ESYT1 ETFA ETFB ETHE1 ETNK2 ETS1 ETV4 ETV5 EXOC6B EXOSC3 EXOSC4 EXOSC7 EXOSC8 EXTL3 F12 FADD FADS1 FADS2 FADS3 FAH FAM110C FAM131B FAM162A FAM181B FAM216A FAM3C FAM89A FAM89B FASN FASTKD4 FBL FBLIM1 FBN2 FDFT1 FDPS FEN1 FERMT1 FEZ1 FGF11 FGF5 FGFBP1 FHOD3 FIBCD1 FIGN FILIP1L FJX1 FKBP10 FKBP1A FKBP4 FLG FLNA FLNB FLYWCH1 FNDC4 FOS FOSB FOSL1 FOXA2 FOXD1 FOXE1 FOXK1 FOXM1 FRMD5 FRMD6 FSCN1 FST FSTL3 FTSJ1 FXYD5 G0S2 G6PD GADD45A GADD45B GADD45GIP1 GAL GAL3ST4 GAPDH GARS1 GART GAS6 GASK1B GBE1 GDF15 GDPD2 GGCT GINS2 GJA1 GJB2 GJB3 GJB4 GJB5 GJB6 GLO1 GLRX GLRX2 GLRX3 GLS2 GLUD1 GM2A GMFB GNA12 GNA15 GNB1L GNG10 GOLT1A GOT1 GOT2 GPC1 GPR153 GPR39 GPRASP2 GPRC5A GPRIN1 GPSM1 GPX1 GPX3 GRAMD1A GRB10 GREB1L GRHL3 GRK5 GRPEL1 GRPEL2 GSDME GSTO1 GTF3C6 GTSE1 GYS1 H2AC14 H2AC6 H2AZ1 H2AZ2 H2BC9 H3C10 HACD1 HAS3 HBEGF HCCS HDDC2 HDHD5 HEBP1 HEG1 HERPUD1 HES2 HES5 HIC1 HIGD1A HIKESHI HINT1 HK2 HMGA1 HMGA2 HMGCR HMGCS1 HMGN1 HMMR HMOX2 HNRNPA1 HNRNPC HOMER3 HPCAL1 HPRT1 HPS6 HRAS HRH1 HS6ST2 HSD17B1 HSDL2 HSF1 HSP90B1 HSPA5 HSPD1 HSPE1 HSPG2 HTR7 HTRA1 HYAL3 HYOU1 ICAM4 ICAM5 ID1 ID3 IDI1 IER3 IER5 IFI27L2 IFNGR2 IFRD2 IGF2BP3 IGFBP6 IGFBP7 IKBIP IL11 IL1A IL1B IL1RN IL20RB IL31RA IL33R IL36RN IL6R IMPDH1 IMPDH2 INA INF2 INHBA INKA1 INO80C INPP5D INSIG1 IPPK IRS1 ITGA3 ITGA5 ITGA6 ITGB1 ITGB1BP1 ITGB4 ITGBL1 ITPRIP IVL JAG1 JAG2 JPT1 JUNB JUP KAT2A KCNG1 KCNN4 KCNQ5 KCTD10 KCTD12 KCTD15 KCTD5 KGD4 KIAA0930 KIAA1549L KIF2C KIF3C KIF4A KIFC1 KIRREL1 KLC3 KLF7 KLHL13 KLHL5 KLK10 KLK12 KLK13 KLK5 KLK6 KLK7 KLK8 KNSTRN KPNA2 KREMEN2 KRT13 KRT14 KRT16 KRT17 KRT23 KRT31 KRT5 KRT6A KRT6B KRT7 KTI12 LAD1 LAMA3 LAMA5 LAMB1 LAMB3 LAMC1 LAMC2 LDHA LDHB LDLR LDLRAD3 LEPR LETM2 LGALS1 LGALS7B LGALSL LGMN LHFPL6 LIF LIPA LIPG LMNA LMNB2 LONP1 LOXL2 LPAR1 LPCAT1 LPXN LRAT LRATD2 LRFN3 LRR1 LRRC41 LRRC42 LRRC59 LRRC8A LRRC8C LSM2 LSM4 LSS LTA4H LTAP1 LTBP2 LUZP2 LY6K LYLDT1 LYPD3 LYPLA1 LYPLA2 MAMDC4 MAP1LC3B MAP2 MAP2K1 MAP3K20 MAP4 MAP4K4 MAP7D1 MAPK12 MAPK13 MAPK6 MAPKAP1 MAPKAPK3 MAPRE1 MARS1 MARVELD1 MAT2A MB21D2 MBD1 MCC MCFD2 MCM10 MCM6 MDFI MDH2 ME1 MED20 MED24 MED27 MELK MEST MET METRN MFGE8 MFSD2B MICA MICAL2 MICALL1 MIF MILR1 MKKS MKNK2 MMP1 MMP28 MN1 MOB3A MOB3C MOCS3 MORF4L2 MPG MPRIP MPZ MRFAP1 MRM1 MROH6 MRPL10 MRPL13 MRPL17 MRPL18 MRPL21 MRPL3 MRPL34 MRPL36 MRPL37 MRPL44 MRPL45 MRPL52 MRPL53 MRPS10 MRPS12 MRPS15 MRPS17 MRPS2 MRPS21 MRPS27 MRPS34 MSANTD3 MSMO1 MSN MST1R MT1A MT1E MT1X MT2A MTCH2 MTCL1 MTFP1 MTFR1 MTHFD1L MTHFD2 MTHFS MTLN MTMR11 MTPN MTX2 MVD MXD1 MYBL2 MYC MYDGF MYEOV MYH9 MYL12A MYL12B MYO1B MYO5A MYZAP NAA10 NAA20 NAA50 NAB2 NABP1 NACA NANOS1 NBDY NCAPG NCCRP1 NCS1 NDRG1 NDST1 NDST2 NDUFAB1 NDUFAF2 NDUFAF4 NDUFAF8 NDUFB3 NDUFS2 NDUFS5 NECTIN1 NEDD4 NEK6 NETO2 NGFR NHLH2 NIP7 NIPA1 NIPAL4 NKX1-2 NKX2-8 NLE1 NME1 NME4 NOB1 NOP10 NOP16 NOS1 NOTCH1 NPC1 NPDC1 NPM1 NPM3 NRARP NRG1 NRIP1 NRM NRP1 NSDHL NSMCE1 NSUN2 NT5DC2 NT5E NTAN1 NTF4 NUDT1 NUDT11 NUDT15 NUDT5 NUS1 NUTF2 NXN NXPH4 OAZ1 OCIAD2 ODC1 OIP5 OLA1 ONECUT3 OPN3 OSGIN2 OSMR OST4 OSTC OTOP2 OTOP3 OTUB2 OVOL1 P2RY2 P3H2 P4HA1 PA2G4 PADI1 PADI3 PAFAH1B2 PAICS PAQR7 PARD6G PARK7 PARVB PBDC1 PBK PC PCBD1 PCBP1 PCED1B PCK2 PCLAF PCMT1 PCSK6 PCSK9 PDCD2 PDCD2L PDCD5 PDCL3 PDGFA PDHA1 PDIA6 PDLIM1 PDLIM7 PEAR1 PEG10 PELO PEX7 PFDN2 PFDN4 PFKFB3 PFKFB4 PFKP PFN1 PGAM1 PGAM5 PGF PGK1 PGM1 PGM2 PHB2 PHF19 PHGDH PHLDA1 PHLDA2 PHLDA3 PHLDB1 PHLDB2 PHYHIP PI4K2A PIEZO1 PIM1 PIP5KL1 PITPNC1 PKMYT1 PKP1 PKP3 PLAT PLAU PLCB3 PLCD3 PLCH2 PLCXD2 PLEK2 PLEKHG2 PLGRKT PLIN2 PLK1 PLK2 PLOD1 PLOD3 PLP2 PLS3 PLSCR3 PLXNA1 PNCK PNP PNPO POLD2 POLE4 POLR2E POLR2F POLR2L POLR3G POMP PORCN PPA2 PPAN PPARG PPAT PPIA PPIB PPIF PPIL1 PPP1R14A PPP1R14B PPP1R14C PPP1R15A PPP1R18 PPP1R3G PPP2R2C PPP4R4 PPT2 PRAG1 PRDM8 PRDX3 PREB PRELID1 PRELID3B PREP PRICKLE1 PRKAR1B PRMT1 PRMT5 PRNP PROCR PROSER1 PROSER2 PRR11 PRRG1 PRSS21 PRSS3 PRXL2A PSAT1 PSMA1 PSMA2 PSMB5 PSMB7 PSMD13 PSMD14 PSMD5 PSMG1 PSPH PSRC1 PSTPIP2 PTAFR PTCHD4 PTHLH PTP4A1 PTPN14 PTTG1 PUDP PVR PWP2 PXDN PXN PYCR1 PYCR2 PYGB PYGL QDPR RAB10 RAB1A RAB30 RAB32 RAB34 RAB38 RAB5C RAB5IF RAB7B RAC1 RAC2 RAC3 RACGAP1 RACK1 RAD51C RAN RANBP1 RANGAP1 RANGRF RAP1GAP2 RAP1GDS1 RAP2B RAPGEF3 RASL11B RBCK1 RBM18 RBM38 RBP1 RCC1L RCC2 RCL1 REEP4 RELT RFXANK RGS10 RGS16 RGS20 RHBDL1 RHCG RHOBTB2 RHOD RHOF RIDA RIN1 RNASE7 RNASEH2C RNF126 RNF144B RPE RPL10 RPL10A RPL11 RPL13 RPL13A RPL14 RPL15 RPL17 RPL18A RPL19 RPL21 RPL22 RPL22L1 RPL23 RPL23A RPL24 RPL26 RPL27 RPL27A RPL29 RPL3 RPL31 RPL32 RPL34 RPL35 RPL35A RPL36 RPL36A RPL36AL RPL37 RPL37A RPL38 RPL4 RPL5 RPL6 RPL7 RPL7A RPL8 RPL9 RPLP0 RPLP2 RPP25L RPRD1A RPS10 RPS12 RPS13 RPS15 RPS15A RPS16 RPS17 RPS19 RPS19BP1 RPS2 RPS21 RPS23 RPS24 RPS25 RPS26 RPS27A RPS28 RPS29 RPS3 RPS3A RPS4X RPS5 RPS6 RPS6KA4 RPS7 RPS8 RPSA RRAS RRAS2 RRM2 RRN3 RRS1 RSL1D1 RSL24D1 RTKN RTL8A RTL8C RTN4R RWDD4 S100A10 S100A12 S100A14 S100A16 S100A2 S100A3 S100A8 S100A9 S1PR3 SAC3D1 SACK1A SACK1H SAMD5 SCARB1 SCD SCEL SCLY SDF2L1 SDHB SDK2 SEC11A SEC14L2 SEC22A SEC23B SEC61B SEC61G SELENOT SEMA3B SEMA4B SEMA7A SEPTIN9 SERINC2 SERPINB1 SERPINB13 SERPINB2 SERPINB5 SERPINB7 SERPINB8 SERPINB9 SERPINE1 SERPINE2 SERPINH1 SESN2 SET SETD7 SF3B6 SFN SFT2D1 SGPP1 SGTB SH2D5 SH3BGRL3 SH3BP1 SH3TC1 SHC1 SHCBP1 SHMT2 SHROOM2 SIGMAR1 SKA2 SKAP2 SKP2 SLC12A4 SLC16A1 SLC16A2 SLC19A1 SLC1A5 SLC20A1 SLC25A1 SLC25A15 SLC25A22 SLC25A3 SLC25A43 SLC25A5 SLC25A51 SLC25A6 SLC2A1 SLC2A6 SLC33A2 SLC35F2 SLC38A1 SLC38A2 SLC38A5 SLC39A14 SLC39A4 SLC3A2 SLC48A1 SLC6A8 SLC75A1 SLC7A1 SLC7A11 SLC7A5 SLC9B2 SLIRP SMIM13 SMIM3 SMOC1 SMOX SMS SMTN SNAI2 SNCA SNCG SND1 SNRPA SNRPB SNRPD1 SNRPD2 SNRPD3 SNRPE SNRPF SNRPG SNU13 SOCS3 SORCS2 SOWAHC SOX12 SOX15 SOX7 SP6 SPAG7 SPC24 SPC25 SPHK1 SPIRE1 SPMIP8 SPOCD1 SPRED2 SPRR1A SPRR1B SPRR2D SQLE SQOR SREBF2 SRF SRM SRP19 SRPX2 SRSF1 SRXN1 SSH1 SSH3 SSR3 STAC STARD4 STAT4 STC2 STK17A STK26 STMN1 STMN3 STOM STOML2 STRAP SUB1 SUGCT SYPL1 SYT12 TACC3 TAF12 TAF9 TAGLN3 TALDO1 TARS1 TBC1D2 TBCA TCEA1 TCF3 TCP1 TDRP TEAD2 TEAD4 TFDP1 TGFA TGFB1 TGFB1I1 TGFB2 TGFBI TGM1 TGM4 THAP2 THBD THBS1 THG1L THOP1 THSD1 THSD4 TICAM1 TIGAR TIMM13 TIMM17A TIMM8A TIMM9 TIMP1 TIMP3 TINAGL1 TIPARP TJAP1 TK1 TKT TLNRD1 TM4SF1 TM7SF3 TMBIM1 TMC7 TMCC3 TMED9 TMEM132A TMEM141 TMEM14C TMEM156 TMEM158 TMEM185B TMEM221 TMEM250 TMEM256 TMEM40 TMEM41B TMEM42 TMEM63C TMEM69 TMEM79 TMPRSS11E TMPRSS11F TMSB10 TMSB4X TNFAIP1 TNFRSF10B TNFRSF10D TNFRSF12A TNFSF9 TNNT1 TNS4 TOLLIP TOMM20 TOMM22 TOMM40 TOMM70 TOP1MT TOX2 TP63 TPD52L2 TPI1 TPM2 TPM4 TPT1 TPX2 TRAF7 TRAM2 TRAP1 TRAPPC4 TREM2 TRIAP1 TRIB3 TRIM6 TRIP6 TRMT112 TSLP TSPAN4 TSPAN5 TSPO TTLL12 TTYH1 TUBA1B TUBA1C TUBA4A TUBB TUBB3 TUBB6 TUBG1 TXNDC17 TXNL4A TXNL4B TYMS UBA52 UBE2C UBE2D2 UBE2E1 UBE2E3 UBE2F UBE2M UBE2N UBFD1 UCHL1 UCHL3 UCK2 UCKL1 UFM1 UHRF2 ULBP1 ULBP2 UNC13D UPK2 UPP1 UQCRB UQCRC2 UQCRFS1 UQCRH UQCRQ USB1 USH1G UST UXS1 VAV2 VBP1 VDAC2 VSIG1 VSIG10L WASF1 WBP1 WDR36 WDR5 WDR77 WIZ WNT10A WNT7A WSB2 WWTR1 XG YBX1 YBX3 YDJC YKT6 YRDC YWHAE YWHAG YWHAQ YWHAZ ZBED2 ZDHHC7 ZDHHC8 ZFAND3 ZNF165 ZNF185 ZNF229 ZNF285 ZNF385A ZNF488 ZNF697 ZNF74 ZWINT ZYX

Column: 18_2026_6408_MOESM1_ESM.xlsx-DEGS_PROLIFERATIVE-NATIVE-Unnamed_10
Genes (1542): AARS1 ABCA12 ABCC1 ABCG2 ABHD17C ABLIM3 ABRACL ABT1 ABTB3 ACAT2 ACLY ACOT7 ACTA2 ACTB ACTG1 ACTN1 ACTR3 ACY1 ADA ADAM15 ADAM8 ADAMTS1 ADAMTSL4 ADAMTSL5 ADARB1 ADCY7 ADGRF4 ADGRG6 ADH5 ADIRF ADISSP ADK ADM ADM2 ADRB2 ADSL AEN AGAP3 AGPAT1 AHCY AIDA AIFM1 AJUBA AK2 AK4 AK6 AKAP12 AKR1B1 AKR1B10 AKT2 ALDH1A3 ALDH1B1 ALDH1L2 ALDH4A1 ALDH7A1 ALDOA ALDOC ALOX15B ALOXE3 AMIGO2 AMOTL1 AMZ2 ANAPC11 ANGPTL4 ANKRD1 ANKRD13B ANKRD29 ANKRD33B ANO1 ANP32B ANTXR2 ANXA10 ANXA2 ANXA3 ANXA5 ANXA8 AOX1 AP1B1 AP1S1 AP1S3 AP2B1 AP2S1 AP3S1 APBB2 APCDD1L AREG ARF4 ARG2 ARHGAP22 ARHGAP40 ARID3B ARL4C ARL4D ARL8A ARNT2 ARPC1A ARPC1B ARPC3 ARPC5L ARSI ARSJ ARTN ARVCF ASB2 ASNS ATF4 ATP5F1B ATP5F1C ATP5F1E ATP5MC1 ATP5MC2 ATP5MC3 ATP5MG ATP5MJ ATP5MK ATP5PB ATP5PF ATP5PO ATP6V1B2 ATP8B3 ATXN10 AURKA AURKB AVEN AXL B3GNT6 B4GALNT4 BARX2 BCAR1 BCAR3 BCAT1 BCKDK BCL2L1 BCL2L10 BCL2L12 BEX3 BICD2 BID BIRC5 BLOC1S2 BLVRB BMP1 BMP2 BMP7 BNC1 BNIP2 BNIP3 BOLA3 BOP1 BRI3 BTF3 BYSL C11orf96 C15orf61 C1QBP C1QTNF1 C1orf122 C1orf50 C1orf74 C6orf120 CA10 CA2 CALB2 CALD1 CALM3 CALR CAMK2N1 CANT1 CAP1 CAPN14 CAPNS2 CARD10 CAV1 CAV2 CAVIN1 CAVIN3 CBARP CBLC CBX1 CCDC3 CCDC51 CCL20 CCM2 CCN1 CCNA1 CCNA2 CCNB1 CCNB2 CCND1 CCND2 CCNF CCNG1 CCNG2 CCT3 CCT4 CCT5 CCT6A CCT7 CCT8 CD109 CDA CDC123 CDC20 CDC25A CDC25B CDC25C CDC37 CDC42EP1 CDC45 CDC6 CDCA3 CDCA4 CDCP1 CDH2 CDH24 CDH3 CDIP1 CDK2AP2 CDK4 CDKN1A CDKN2A CDKN3 CDR2L CEBPG CEL CEMIP CENPA CENPH CENPM CENPV CENPW CEP20 CEP55 CERCAM CFL1 CHAC1 CHAC2 CHCHD1 CHCHD2 CHCHD3 CHCHD4 CHEK2 CHMP5 CHST11 CIAO2B CILP2 CITED4 CKAP2L CKS1B CKS2 CLCA2 CLDN11 CLDND1 CLIC3 CLIC4 CLMB CLMP CLPB CLPP CLTB CMSS1 CMTM3 CMTM7 CNIH1 CNIH4 CNN2 CNTN1 COA7 COL17A1 COL18A1 COL4A6 COL8A1 COLGALT1 COMMD6 COMT COPS3 COPS7B COPS9 COPZ1 CORO1C COTL1 COX17 COX7A2L COX7B COX7C COXFA4L2 CPA4 CPOX CPSF4 CRABP2 CRCT1 CREG2 CRELD1 CRELD2 CRKL CRTAP CRYBG2 CSE1L CST6 CSTA CSTB CTH CTNNAL1 CTNNBIP1 CTPS1 CTSV CXCL2 CXCL5 CXCL8 CYB5R2 CYC1 CYCS CYGB CYP26B1 CYP27B1 CYP51A1 CYRIB CYSRT1 CYTH3 DBN1 DCBLD2 DCTD DCUN1D5 DDA1 DDIT4 DDT DDX21 DEFB1 DEPDC1 DEPDC1B DESI1 DHCR24 DHCR7 DHRS9 DKK1 DKK3 DLGAP5 DLK2 DLL1 DNAJB1 DNAJB11 DNAJB9 DNAJC6 DNAL4 DOK7 DPH5 DRAP1 DSC2 DSC3 DSCC1 DSG3 DST DTD1 DTYMK DUSP5 DUSP6 DUSP7 DUSP9 DVL1 DYRK3 DYSF E2F3 E2F4 EBP ECI1 ECI2 ECM1 EDA2R EDEM1 EDN1 EEF1A1 EEF1AKMT1 EEF1B2 EEF1E1 EEF2 EFEMP1 EFNB1 EGFL7 EGR1 EHD1 EHD2 EI24 EIF1 EIF2B2 EIF2S2 EIF2S3 EIF3D EIF3E EIF3H EIF3I EIF3L EIF4A1 EIF4EBP1 EIF4G2 EIF5A ELAVL2 ELFN2 ELOC ELOVL6 EMC6 EMG1 EML2 EMP1 ENO1 ENOPH1 ENTREP3 EPHA1 EPHA2 EPHB4 EPOP EPPK1 ERCC1 EREG ERI1 ERO1A ERRFI1 ERVMER34-1 ESYT1 ETFA ETFB ETHE1 ETNK2 ETS1 ETV4 ETV5 EXOC6B EXOSC3 EXOSC4 EXOSC7 EXOSC8 EXTL3 F12 FADD FADS1 FADS2 FADS3 FAH FAM110C FAM131B FAM162A FAM181B FAM216A FAM3C FAM89A FAM89B FASN FASTKD4 FBL FBLIM1 FBN2 FDFT1 FDPS FEN1 FERMT1 FEZ1 FGF11 FGF5 FGFBP1 FHOD3 FIBCD1 FIGN FILIP1L FJX1 FKBP10 FKBP1A FKBP4 FLG FLNA FLNB FLYWCH1 FNDC4 FOS FOSB FOSL1 FOXA2 FOXD1 FOXE1 FOXK1 FOXM1 FRMD5 FRMD6 FSCN1 FST FSTL3 FTSJ1 FXYD5 G0S2 G6PD GADD45A GADD45B GADD45GIP1 GAL GAL3ST4 GAPDH GART GAS6 GASK1B GBE1 GDF15 GDPD2 GGCT GINS2 GJA1 GJB2 GJB3 GJB4 GJB5 GJB6 GLO1 GLRX GLRX2 GLRX3 GLS2 GLUD1 GM2A GMFB GNA12 GNA15 GNB1L GNG10 GOLT1A GOT1 GOT2 GPC1 GPR153 GPR39 GPRASP2 GPRC5A GPRIN1 GPSM1 GPX1 GPX3 GRAMD1A GRB10 GREB1L GRHL3 GRK5 GRPEL1 GRPEL2 GSDME GSTO1 GTF3C6 GTSE1 GYS1 H2AC14 H2AC6 H2AZ1 H2AZ2 H2BC9 H3C10 HACD1 HAS3 HBEGF HCCS HDDC2 HDHD5 HEBP1 HEG1 HERPUD1 HES2 HES5 HIC1 HIGD1A HIKESHI HINT1 HK2 HMGA1 HMGA2 HMGCR HMGCS1 HMGN1 HMMR HMOX2 HNRNPA1 HNRNPC HOMER3 HPCAL1 HPRT1 HPS6 HRAS HRH1 HS6ST2 HSD17B1 HSDL2 HSF1 HSP90B1 HSPA5 HSPD1 HSPE1 HSPG2 HTR7 HTRA1 HYAL3 HYOU1 ICAM4 ICAM5 ID1 ID3 IDI1 IER3 IER5 IFI27L2 IFNGR2 IFRD2 IGF2BP3 IGFBP6 IGFBP7 IKBIP IL11 IL1A IL1B IL1RN IL20RB IL31RA IL33R IL36RN IL6R IMPDH1 IMPDH2 INA INF2 INHBA INKA1 INO80C INPP5D INSIG1 IPPK IRS1 ITGA3 ITGA5 ITGA6 ITGB1 ITGB1BP1 ITGB4 ITGBL1 ITPRIP IVL JAG1 JAG2 JPT1 JUNB JUP KAT2A KCNG1 KCNN4 KCNQ5 KCTD10 KCTD12 KCTD15 KCTD5 KGD4 KIAA0930 KIAA1549L KIF2C KIF3C KIF4A KIRREL1 KLC3 KLF7 KLHL13 KLHL5 KLK10 KLK12 KLK13 KLK5 KLK6 KLK7 KLK8 KNSTRN KPNA2 KREMEN2 KRT13 KRT14 KRT16 KRT17 KRT23 KRT31 KRT5 KRT6A KRT6B KRT7 KTI12 LAD1 LAMA3 LAMA5 LAMB1 LAMB3 LAMC1 LAMC2 LDHA LDHB LDLR LDLRAD3 LEPR LETM2 LGALS1 LGALS7B LGALSL LGMN LHFPL6 LIF LIPA LIPG LMNA LMNB2 LONP1 LOXL2 LPAR1 LPCAT1 LPXN LRAT LRATD2 LRFN3 LRR1 LRRC41 LRRC42 LRRC59 LRRC8A LRRC8C LSM4 LSS LTA4H LTAP1 LTBP2 LUZP2 LY6K LYLDT1 LYPD3 LYPLA1 LYPLA2 MAMDC4 MAP1LC3B MAP2 MAP2K1 MAP3K20 MAP4 MAP4K4 MAP7D1 MAPK12 MAPK13 MAPK6 MAPKAP1 MAPKAPK3 MAPRE1 MARVELD1 MAT2A MB21D2 MBD1 MCC MCFD2 MCM10 MCM6 MDFI MDH2 ME1 MED20 MED24 MED27 MELK MEST MET METRN MFGE8 MFSD2B MICAL2 MICALL1 MIF MILR1 MKKS MKNK2 MMP1 MMP28 MN1 MOB3A MOB3C MOCS3 MORF4L2 MPG MPRIP MPZ MRFAP1 MROH6 MRPL10 MRPL13 MRPL17 MRPL18 MRPL21 MRPL3 MRPL34 MRPL36 MRPL37 MRPL44 MRPL52 MRPL53 MRPS10 MRPS12 MRPS15 MRPS17 MRPS2 MRPS21 MRPS27 MRPS34 MSANTD3 MSMO1 MSN MST1R MT1A MT1E MT1X MT2A MTCH2 MTCL1 MTFP1 MTFR1 MTHFD1L MTHFD2 MTHFS MTLN MTMR11 MTPN MTX2 MVD MXD1 MYBL2 MYC MYDGF MYEOV MYH9 MYL12A MYL12B MYO1B MYO5A MYZAP NAA10 NAA20 NAA50 NAB2 NABP1 NACA NANOS1 NBDY NCAPG NCCRP1 NCS1 NDRG1 NDST1 NDST2 NDUFAB1 NDUFAF2 NDUFAF4 NDUFAF8 NDUFB3 NDUFS2 NDUFS5 NECTIN1 NEDD4 NEK6 NETO2 NGFR NHLH2 NIP7 NIPA1 NIPAL4 NKX1-2 NKX2-8 NLE1 NME1 NME4 NOB1 NOP10 NOP16 NOS1 NOTCH1 NPC1 NPDC1 NPM1 NPM3 NRARP NRG1 NRIP1 NRM NRP1 NSDHL NSMCE1 NSUN2 NT5DC2 NT5E NTAN1 NTF4 NUDT1 NUDT11 NUDT15 NUDT5 NUS1 NUTF2 NXN NXPH4 OAZ1 OCIAD2 ODC1 OIP5 OLA1 ONECUT3 OPN3 OSGIN2 OSMR OST4 OSTC OTOP2 OTOP3 OTUB2 OVOL1 P2RY2 P3H2 P4HA1 PA2G4 PADI1 PADI3 PAFAH1B2 PAICS PAQR7 PARD6G PARK7 PARVB PBDC1 PBK PC PCBD1 PCBP1 PCED1B PCK2 PCLAF PCMT1 PCSK6 PCSK9 PDCD2 PDCD2L PDCD5 PDCL3 PDGFA PDHA1 PDIA6 PDLIM1 PDLIM7 PEAR1 PEG10 PELO PEX7 PFDN2 PFDN4 PFKFB3 PFKFB4 PFKP PFN1 PGAM1 PGAM5 PGF PGK1 PGM1 PGM2 PHB2 PHF19 PHGDH PHLDA1 PHLDA2 PHLDA3 PHLDB1 PHLDB2 PHYHIP PI4K2A PIEZO1 PIM1 PIP5KL1 PITPNC1 PKMYT1 PKP1 PKP3 PLAT PLAU PLCB3 PLCD3 PLCH2 PLCXD2 PLEK2 PLEKHG2 PLGRKT PLIN2 PLK1 PLK2 PLOD1 PLOD3 PLP2 PLS3 PLSCR3 PLXNA1 PNCK PNP PNPO POLD2 POLE4 POLR2E POLR2F POLR2L POLR3G POMP PORCN PPA2 PPAN PPARG PPAT PPIA PPIB PPIF PPIL1 PPP1R14A PPP1R14B PPP1R14C PPP1R15A PPP1R18 PPP1R3G PPP2R2C PPP4R4 PRAG1 PRDM8 PRDX3 PREB PRELID1 PRELID3B PREP PRICKLE1 PRKAR1B PRMT1 PRMT5 PRNP PROCR PROSER1 PROSER2 PRR11 PRRG1 PRSS21 PRSS3 PRXL2A PSAT1 PSMA1 PSMA2 PSMB5 PSMB7 PSMD13 PSMD14 PSMD5 PSMG1 PSPH PSRC1 PSTPIP2 PTAFR PTCHD4 PTHLH PTP4A1 PTPN14 PTTG1 PUDP PVR PWP2 PXDN PXN PYCR1 PYCR2 PYGB PYGL QDPR RAB10 RAB1A RAB30 RAB32 RAB34 RAB38 RAB5C RAB5IF RAB7B RAC1 RAC2 RAC3 RACGAP1 RACK1 RAD51C RAN RANBP1 RANGAP1 RANGRF RAP1GAP2 RAP1GDS1 RAP2B RAPGEF3 RASL11B RBCK1 RBM18 RBM38 RBP1 RCC1L RCC2 RCL1 REEP4 RELT RFXANK RGS10 RGS16 RGS20 RHBDL1 RHCG RHOBTB2 RHOD RHOF RIDA RIN1 RNASE7 RNASEH2C RNF126 RNF144B RPE RPL10 RPL10A RPL11 RPL13 RPL13A RPL14 RPL15 RPL17 RPL18A RPL19 RPL21 RPL22 RPL22L1 RPL23 RPL23A RPL24 RPL26 RPL27 RPL27A RPL29 RPL3 RPL31 RPL32 RPL34 RPL35 RPL35A RPL36 RPL36A RPL36AL RPL37 RPL37A RPL38 RPL4 RPL5 RPL6 RPL7 RPL7A RPL8 RPL9 RPLP0 RPLP2 RPP25L RPRD1A RPS10 RPS12 RPS13 RPS15 RPS15A RPS16 RPS17 RPS19 RPS19BP1 RPS2 RPS21 RPS23 RPS24 RPS25 RPS26 RPS27A RPS28 RPS29 RPS3 RPS3A RPS4X RPS5 RPS6 RPS6KA4 RPS7 RPS8 RPSA RRAS RRAS2 RRM2 RRN3 RRS1 RSL1D1 RSL24D1 RTKN RTL8A RTL8C RTN4R RWDD4 S100A10 S100A12 S100A14 S100A16 S100A2 S100A3 S100A8 S100A9 S1PR3 SAC3D1 SACK1A SACK1H SAMD5 SCARB1 SCD SCEL SCLY SDF2L1 SDHB SDK2 SEC11A SEC14L2 SEC22A SEC23B SEC61B SEC61G SELENOT SEMA3B SEMA4B SEMA7A SEPTIN9 SERINC2 SERPINB1 SERPINB13 SERPINB2 SERPINB5 SERPINB7 SERPINB8 SERPINB9 SERPINE1 SERPINE2 SERPINH1 SESN2 SET SETD7 SF3B6 SFN SFT2D1 SGPP1 SGTB SH2D5 SH3BGRL3 SH3BP1 SH3TC1 SHC1 SHCBP1 SHMT2 SHROOM2 SIGMAR1 SKA2 SKAP2 SKP2 SLC12A4 SLC16A1 SLC16A2 SLC19A1 SLC1A5 SLC20A1 SLC25A1 SLC25A15 SLC25A22 SLC25A3 SLC25A43 SLC25A5 SLC25A51 SLC25A6 SLC2A1 SLC2A6 SLC33A2 SLC35F2 SLC38A1 SLC38A2 SLC38A5 SLC39A14 SLC39A4 SLC3A2 SLC48A1 SLC6A8 SLC75A1 SLC7A1 SLC7A11 SLC7A5 SLC9B2 SLIRP SMIM13 SMIM3 SMOC1 SMOX SMS SMTN SNAI2 SNCA SNCG SND1 SNRPA SNRPB SNRPD1 SNRPD2 SNRPD3 SNRPE SNRPF SNRPG SNU13 SOCS3 SORCS2 SOWAHC SOX12 SOX15 SOX7 SP6 SPAG7 SPC24 SPC25 SPHK1 SPIRE1 SPMIP8 SPOCD1 SPRED2 SPRR1A SPRR1B SPRR2D SQLE SQOR SREBF2 SRF SRM SRP19 SRPX2 SRSF1 SRXN1 SSH1 SSH3 SSR3 STAC STARD4 STAT4 STC2 STK17A STK26 STMN1 STMN3 STOM STOML2 STRAP SUB1 SUGCT SYPL1 SYT12 TACC3 TAF12 TAF9 TAGLN3 TALDO1 TARS1 TBC1D2 TBCA TCEA1 TCF3 TCP1 TDRP TEAD2 TEAD4 TFDP1 TGFA TGFB1 TGFB1I1 TGFB2 TGFBI TGM1 TGM4 THAP2 THBD THBS1 THG1L THOP1 THSD1 THSD4 TICAM1 TIGAR TIMM13 TIMM17A TIMM8A TIMM9 TIMP1 TIMP3 TINAGL1 TIPARP TJAP1 TK1 TKT TLNRD1 TM4SF1 TM7SF3 TMBIM1 TMC7 TMCC3 TMED9 TMEM132A TMEM141 TMEM14C TMEM156 TMEM158 TMEM185B TMEM221 TMEM250 TMEM256 TMEM40 TMEM41B TMEM42 TMEM63C TMEM69 TMEM79 TMPRSS11E TMPRSS11F TMSB10 TMSB4X TNFAIP1 TNFRSF10B TNFRSF10D TNFRSF12A TNFSF9 TNNT1 TNS4 TOLLIP TOMM20 TOMM22 TOMM40 TOMM70 TOP1MT TOX2 TP63 TPD52L2 TPI1 TPM2 TPM4 TPT1 TPX2 TRAF7 TRAM2 TRAP1 TRAPPC4 TREM2 TRIAP1 TRIB3 TRIM6 TRIP6 TRMT112 TSLP TSPAN4 TSPAN5 TSPO TTLL12 TTYH1 TUBA1B TUBA1C TUBA4A TUBB3 TUBB6 TUBG1 TXNDC17 TXNL4A TXNL4B TYMS UBA52 UBE2C UBE2D2 UBE2E1 UBE2E3 UBE2F UBE2M UBE2N UBFD1 UCHL1 UCHL3 UCK2 UCKL1 UFM1 UHRF2 ULBP1 ULBP2 UNC13D UPK2 UPP1 UQCRB UQCRC2 UQCRFS1 UQCRH UQCRQ USB1 USH1G UST UXS1 VAV2 VBP1 VDAC2 VSIG1 VSIG10L WASF1 WBP1 WDR36 WDR5 WDR77 WIZ WNT10A WNT7A WSB2 WWTR1 XG YBX1 YBX3 YDJC YKT6 YRDC YWHAE YWHAG YWHAQ YWHAZ ZBED2 ZDHHC7 ZDHHC8 ZFAND3 ZNF165 ZNF185 ZNF229 ZNF285 ZNF385A ZNF488 ZNF697 ZNF74 ZWINT ZYX

Column: 18_2026_6408_MOESM1_ESM.xlsx-DEGS_DIFFERENTIATED-PROLIFERATI-DOWNREGULATED_IN_DIFFERENTIATED
Genes (440): ABCC3 ABTB3 ACER3 ACOT7 ADA ADAM15 ADAM8 ADAMTS1 ADAMTSL4 ADCY7 ADIRF ADK ADM2 AHCY AJUBA AK4 AKAP12 ALDH1A3 ALDH1B1 ALDH1L2 ALDOA ALDOC ANKRD22 ANKRD29 ANKRD33B ANO1 ANTXR2 AOX1 AP1S3 AREG ARG2 ARHGAP29 ARID3B ARL4C ARL4D ARNT2 ARTN ASAP1 ASNS ASPH ATOSB AURKA AVEN AXL B3GNT6 B4GALNT4 BCAT1 BNIP3 C11orf96 CA10 CALB2 CALR CAMK2N1 CAMSAP2 CAPRIN2 CARD10 CAV1 CAV2 CBARP CBLC CCBE1 CCK CD320 CDC25B CDC42EP2 CDC6 CDCP1 CEL CEMIP CENPV CEP55 CHAC1 CILP2 CLCF1 CLDN11 CLMB CLMP CNTN1 COL4A6 COL8A1 COTL1 COXFA4L2 CPLX1 CRELD2 CSF3 CTH CTNNAL1 CTPS1 CYRIB CYTH4 DBN1 DCBLD2 DDX21 DEPDC1B DESI1 DIAPH3 DISP2 DKK1 DLK2 DNAJB11 DOCK5 DOK7 DPYSL3 DSG2 DUSP7 DYSF ECM1 EDEM1 EEF1A2 EFHD2 EFNB1 EGFL7 EHD1 EHD2 EIF4EBP1 ELFN2 ELOVL6 EME2 EMP1 EMP3 ENO1 EREG ETV4 ETV5 FADS1 FADS2 FAM3C FAM89A FASN FBN2 FEZ1 FGF5 FGFBP1 FJX1 FKBP10 FKBP14 FLG FLNA FLNB FOS FOSB FOSL1 FOXA2 FOXD1 FRMD4A FSCN1 FST FXYD5 G0S2 G6PD GAL GAPDH GARS1 GDPD2 GGT1 GOLT1A GPAT3 GPI GPR153 GPT2 GPX3 GRB10 GRK5 GSDME GTSE1 HAS2 HAS3 HBEGF HERPUD1 HES2 HLA-G HMGA1 HMGA2 HOMER3 HRAS HSD11B1 HSD17B3 HSP90B1 HSPA13 HSPA5 HYAL1 HYOU1 IARS1 IL18R1 IL1B IL33R IL6R ITGA3 ITGA5 ITGA6 ITGB1 ITGB4 ITGB7 ITGBL1 JAK2 KCNG1 KCNK6 KCNMA1 KIAA0040 KISS1 KLK10 KLK5 KLK6 KLK7 KLK8 KRT7 LAMA5 LAMB1 LAMB3 LAMC1 LDHA LGALS1 LIPG LOXL2 LPAR1 LPXN LRATD2 LRP8 LRRC2 LRRC8C LY6K MAP2K1 MAP3K20 MAP4K4 MAPK12 MAPK6 MCFD2 ME1 MET MFNG MICA MICAL2 MICALL1 MILR1 MMP1 MOCOS MPRIP MROH6 MRPS10 MSMO1 MSN MST1R MT1A MT1E MT2A MTHFD1L MTHFD2 MVD MYC MYO1C MYO5A NABP1 NDUFAF2 NEDD4 NETO2 NGFR NIPAL4 NME4 NOP2 NOS1 NRG1 NRP1 NT5E NXN OAF OCIAD2 ODC1 ONECUT3 OTUB2 P2RX5 P2RY2 PABPC1L PADI1 PADI3 PAICS PALD1 PARVB PC PCDH1 PCK2 PCSK9 PDE10A PDGFA PDIA3 PDIA6 PDK1 PEAR1 PEG10 PFDN2 PFKP PHF19 PHLDA1 PHLDA2 PHLDB2 PLAT PLCD3 PLCD4 PLCXD2 PLEK2 PLK3 PLOD1 PLSCR3 PLXNA2 PNCK POLE2 POLR3G POP1 PORCN PPARG PPAT PPP1R14A PPP1R14B PPP1R18 PRICKLE1 PROCR PRR11 PRSS21 PRSS3 PRXL2A PSAT1 PTPN14 PTPRH PTTG1 PUS1 PVR PYCR1 PYGB RAC2 RAPGEF3 RELL2 REN RGS16 RGS2 RGS20 RHOF RIN1 RPS6KA4 RSL1D1 S100A14 S100A16 SACS SAMD5 SARS1 SCARB1 SCD SCEL SCN9A SDF2L1 SEL1L SEMA3A SEMA3B SESN2 SGPP1 SH2D5 SHC1 SHMT2 SLC10A6 SLC16A1 SLC16A3 SLC16A4 SLC20A1 SLC25A15 SLC26A6 SLC29A2 SLC35B4 SLC35F2 SLC39A14 SLC3A2 SLC48A1 SLC4A7 SLC6A8 SLC7A11 SLC7A5 SMOC1 SMS SNCG SNRPA SOX15 SOX7 SP6 SPATS2 SPRED2 SPRY4 SRM SRP72 SRXN1 SSH1 STAC STARD4 STC1 STC2 STK10 STX1A SUGCT SULT1A2 TARS1 TCOF1 TFPI2 TGFA TGFB1 THBD THBS1 TIMP1 TINAGL1 TIPIN TKT TM4SF19 TMEM106A TMEM156 TMEM198 TMEM92 TNFRSF10A TNFRSF10D TNNT1 TNS4 TOX2 TPRG1 TRIB3 TSPAN4 TUBA1C TUBB3 TUBB6 TXNDC17 TYMS UCHL1 ULBP1 UNC13D UPP1 VEGFA VEGFC VSIG1 WARS1 WDR4 WNT7A XDH XRCC2 YARS1 ZBED2 ZNF311 ZNF556

Column: 18_2026_6408_MOESM1_ESM.xlsx-DEGS_DIFFERENTIATED-PROLIFERATI-Unnamed_1
Genes (436): ABCC3 ABTB3 ACER3 ACOT7 ADA ADAM15 ADAM8 ADAMTS1 ADAMTSL4 ADCY7 ADIRF ADK ADM2 AHCY AJUBA AK4 AKAP12 ALDH1A3 ALDH1B1 ALDH1L2 ALDOA ALDOC ANKRD22 ANKRD29 ANKRD33B ANO1 ANTXR2 AOX1 AP1S3 AREG ARG2 ARHGAP29 ARID3B ARL4C ARL4D ARNT2 ARTN ASAP1 ASNS ASPH ATOSB AURKA AVEN AXL B3GNT6 B4GALNT4 BCAT1 BNIP3 C11orf96 CA10 CALB2 CALR CAMK2N1 CAMSAP2 CAPRIN2 CARD10 CAV1 CAV2 CBARP CBLC CCBE1 CCK CD320 CDC25B CDC42EP2 CDC6 CDCP1 CEL CEMIP CENPV CEP55 CHAC1 CILP2 CLCF1 CLDN11 CLMB CLMP CNTN1 COL4A6 COL8A1 COTL1 COXFA4L2 CPLX1 CRELD2 CSF3 CTH CTNNAL1 CTPS1 CYRIB CYTH4 DBN1 DCBLD2 DDX21 DEPDC1B DESI1 DIAPH3 DISP2 DKK1 DLK2 DNAJB11 DOCK5 DOK7 DPYSL3 DSG2 DUSP7 DYSF ECM1 EDEM1 EEF1A2 EFHD2 EFNB1 EGFL7 EHD1 EHD2 EIF4EBP1 ELFN2 ELOVL6 EME2 EMP1 EMP3 ENO1 EREG ETV4 ETV5 FADS1 FADS2 FAM3C FAM89A FASN FBN2 FEZ1 FGF5 FGFBP1 FJX1 FKBP10 FKBP14 FLG FLNA FLNB FOS FOSB FOSL1 FOXA2 FOXD1 FRMD4A FSCN1 FST FXYD5 G0S2 G6PD GAL GAPDH GDPD2 GGT1 GOLT1A GPAT3 GPI GPR153 GPT2 GPX3 GRB10 GRK5 GSDME GTSE1 HAS2 HAS3 HBEGF HERPUD1 HES2 HLA-G HMGA1 HMGA2 HOMER3 HRAS HSD11B1 HSD17B3 HSP90B1 HSPA13 HSPA5 HYAL1 HYOU1 IARS1 IL18R1 IL1B IL33R IL6R ITGA3 ITGA5 ITGA6 ITGB1 ITGB4 ITGB7 ITGBL1 JAK2 KCNG1 KCNK6 KCNMA1 KIAA0040 KISS1 KLK10 KLK5 KLK6 KLK7 KLK8 KRT7 LAMA5 LAMB1 LAMB3 LAMC1 LDHA LGALS1 LIPG LOXL2 LPAR1 LPXN LRATD2 LRP8 LRRC2 LRRC8C LY6K MAP2K1 MAP3K20 MAP4K4 MAPK12 MAPK6 MCFD2 ME1 MET MFNG MICAL2 MICALL1 MILR1 MMP1 MOCOS MPRIP MROH6 MRPS10 MSMO1 MSN MST1R MT1A MT1E MT2A MTHFD1L MTHFD2 MVD MYC MYO1C MYO5A NABP1 NDUFAF2 NEDD4 NETO2 NGFR NIPAL4 NME4 NOP2 NOS1 NRG1 NRP1 NT5E NXN OAF OCIAD2 ODC1 ONECUT3 OTUB2 P2RX5 P2RY2 PABPC1L PADI1 PADI3 PAICS PALD1 PARVB PC PCDH1 PCK2 PCSK9 PDE10A PDGFA PDIA3 PDIA6 PDK1 PEAR1 PEG10 PFDN2 PFKP PHF19 PHLDA1 PHLDA2 PHLDB2 PLAT PLCD3 PLCD4 PLCXD2 PLEK2 PLK3 PLOD1 PLSCR3 PLXNA2 PNCK POLE2 POLR3G POP1 PORCN PPARG PPAT PPP1R14A PPP1R14B PPP1R18 PRICKLE1 PROCR PRR11 PRSS21 PRSS3 PRXL2A PSAT1 PTPN14 PTPRH PTTG1 PUS1 PVR PYCR1 PYGB RAC2 RAPGEF3 RELL2 REN RGS16 RGS2 RGS20 RHOF RIN1 RPS6KA4 RSL1D1 S100A14 S100A16 SACS SAMD5 SCARB1 SCD SCEL SCN9A SDF2L1 SEL1L SEMA3A SEMA3B SESN2 SGPP1 SH2D5 SHC1 SHMT2 SLC10A6 SLC16A1 SLC16A3 SLC16A4 SLC20A1 SLC25A15 SLC26A6 SLC29A2 SLC35B4 SLC35F2 SLC39A14 SLC3A2 SLC48A1 SLC4A7 SLC6A8 SLC7A11 SLC7A5 SMOC1 SMS SNCG SNRPA SOX15 SOX7 SP6 SPATS2 SPRED2 SPRY4 SRM SRP72 SRXN1 SSH1 STAC STARD4 STC1 STC2 STK10 STX1A SUGCT SULT1A2 TARS1 TCOF1 TFPI2 TGFA TGFB1 THBD THBS1 TIMP1 TINAGL1 TIPIN TKT TM4SF19 TMEM106A TMEM156 TMEM198 TMEM92 TNFRSF10A TNFRSF10D TNNT1 TNS4 TOX2 TPRG1 TRIB3 TSPAN4 TUBA1C TUBB3 TUBB6 TXNDC17 TYMS UCHL1 ULBP1 UNC13D UPP1 VEGFA VEGFC VSIG1 WARS1 WDR4 WNT7A XDH XRCC2 YARS1 ZBED2 ZNF556
